Paper: PMC8261504 (part 97 of 183)
Source: Rummagene, which extracts columns of genes from supplementary tables. Genes are given as human symbols even where the study used another organism, and not in the table's order.

Column: ADVS-8-2101458-s006.xlsx-S_Table_8_1_TCGA-Unnamed_54
Caption: Supporting Table 8.1  Click here for additional data file
Genes (2023): AADAT, ABAT, ABCA10, ABCA9, ABCB9, ABCD1, ABCE1, ABCF2, ABCF3, ABCG8, ABLIM1, ABR, ACADM, ACAT1, ACAT2, ACBD4, ACD, ACKR3, ACLY, ACOT7, ACP1, ACSL4, ACSS1, ACSS3, ACTB, ACTN1, ACTN3, ACTR3, ACTR6, ACVR2B, ADAM11, ADAM8, ADAMTS1, ADAMTS4, ADAMTS6, ADCY3, ADCY7, ADCY9, ADGRA3, ADGRG2, ADGRG3, ADGRL1, ADH5, ADH6, ADM, ADM5, ADORA2A, ADRA2A, ADSS2, ADTRP, AEBP1, AEN, AFG2B, AFP, AGBL5, AGL, AGO2, AGPAT3, AGTR1, AHR, AIM2, AK4, AKAP11, AKAP12, AKAP8, AKNA, AKR1B10, AKR1C1, AKR1C2, AKR1E2, AKT1, AKT2, AKT3, ALCAM, ALDH1A3, ALDH6A1, ALDOA, ALDOB, ALOX12, ALOX5AP, AMACR, AMD1, ANGEL2, ANK1, ANKFY1, ANO3, ANP32A, ANXA1, ANXA4, ANXA8L1, AOC3, AOPEP, AP1B1, APAF1, APC, APH1A, API5, APOC3, APOE, APOL1, APP, APPBP2, APPL1, APRT, AQP2, AQP4, AQP5, AQP9, AR, ARAP2, ARCN1, AREG, ARFGAP3, ARG1, ARHGAP1, ARHGAP19, ARHGAP35, ARHGAP4, ARHGEF10L, ARHGEF11, ARHGEF18, ARHGEF2, ARHGEF3, ARID5B, ARL2, ARL2BP, ARL4C, ARMC6, ARNT, ARPC1A, ARPC3, ARPP21, ARRB1, ARSA, ARSG, ARTN, ARVCF, ASAP2, ASB9, ASCL1, ASPH, ASS1, ATF1, ATF3, ATF4, ATG14, ATG2A, ATP1A1, ATP1B1, ATP2A2, ATP2A3, ATP2B1, ATP5F1A, ATP5F1B, ATP5F1D, ATP5MC2, ATP5PD, ATP7A, ATP8A2, ATXN10, ATXN7L3B, AXIN1, AXL, B3GNT3, B3GNT6, B4GALNT1, B4GALT3, B4GALT6, BAIAP2, BAK1, BAMBI, BANK1, BBC3, BCAR3, BCL10, BCL3, BCL6, BCOR, BDNF, BHLHE41, BICD2, BID, BIRC3, BIRC5, BLK, BLMH, BMPR1B, BORA, BRD3, BRF1, BST2, BTBD8, BTF3, BTF3L4, BTNL3, BUB3, C11orf52, C16orf89, C1QA, C1QBP, C1QC, C1QL3, C1orf115, C3AR1, C4BPB, C5, C5AR1, C5orf34, C8B, C9orf43, CA1, CA12, CACNA1C, CACNA1D, CACNA1E, CACNA1F, CADM1, CADM2, CALCOCO1, CALD1, CALHM2, CALML5, CAMK2B, CAMK2G, CAMK4, CAPG, CAPN2, CAPN5, CASP1, CASP2, CASP6, CASP8, CAT, CAV2, CBFA2T3, CCDC117, CCDC124, CCDC18, CCDC22, CCDC60, CCDC90B, CCL11, CCL16, CCL2, CCL22, CCL5, CCN2, CCN4, CCN5, CCNA2, CCNB1, CCNB2, CCND1, CCNDBP1, CCNF, CCNG2, CCNY, CCPG1, CCR7, CCR8, CD14, CD24, CD27, CD28, CD36, CD3G, CD53, CD55, CD63, CD80, CD81, CD83, CD8B, CD9, CDC16, CDC20, CDC25B, CDC27, CDC34, CDC40, CDC42, CDC42EP1, CDC42EP3, CDC42SE2, CDCA8, CDH1, CDIPT, CDK1, CDK2, CDK2AP1, CDK4, CDKL2, CDKN1A, CDKN2A, CDKN3, CDR2L, CDV3, CDX2, CEACAM6, CEBPA, CEBPD, CENPA, CENPE, CENPN, CENPV, CEP164, CEP70, CER1, CERS6, CES1, CFAP184, CFDP1, CFI, CFLAR, CFP, CHD8, CHD9, CHEK1, CHI3L1, CHID1, CHRM1, CHRNB4, CHST8, CIAO2B, CIDEC, CIRBP, CKAP4, CKMT1B, CKS1B, CLDN15, CLEC18B, CLEC1B, CLEC4E, CLN3, CLSTN3, CLTC, CLU, CMAS, CMPK1, CNOT1, CNOT10, CNOT6L, CNPPD1, CNPY3, CNR1, COA1, COL12A1, COL18A1, COL1A1, COL1A2, COL21A1, COL4A1, COL4A2, COL4A4, COL4A5, COL5A1, COL6A1, COL6A2, COL6A6, COL7A1, COMMD5, COPS5, CORO1A, CORO2B, COX5B, COX6C, COX7A2L, COX7B, CPAP, CPSF3, CPT1A, CPT2, CRADD, CRAT, CREB1, CREB3L2, CREB3L4, CRHBP, CRIP1, CRYAB, CRYBB3, CRYM, CSF1R, CSF2RB, CSNK1G2, CSNK2A1, CSPG4, CSRP1, CSTB, CTBP2, CTIF, CTLA4, CTNNBIP1, CTPS1, CTR9, CTSA, CTSC, CTSD, CTSK, CTSL, CTSS, CUEDC1, CUL1, CUL4A, CUX1, CUX2, CXCL11, CXCL12, CXCL2, CXCL3, CXCL8, CXXC5, CYB5R3, CYBA, CYCS, CYP1B1, CYP26A1, CYP26B1, CYP26C1, CYP2A7, CYP2D6, CYP2E1, CYP3A7, CYP4F3, CYP8B1, CYTIP, DAB2IP, DAD1, DAPK1, DAPK2, DAZAP1, DBI, DBN1, DCBLD2, DCPS, DCTN2, DCTN3, DDAH1, DDIT4, DDOST, DDR1, DDT, DDX17, DDX3Y, DDX59, DEFA3, DEFB1, DEFB4B, DEGS1, DELE1, DENND11, DENND2C, DENND2D, DERL1, DES, DGKD, DGKG, DGKZ, DHODH, DHPS, DHRS2, DHRS3, DHX37, DHX58, DIO3, DKK1, DLG2, DLG3, DLG5, DLL4, DLST, DLX5, DMP1, DMPK, DNA2, DNAJB11, DNAJC16, DNAJC3, DNAJC9, DNM2, DOCK2, DOCK5, DOHH, DOK3, DPCD, DPEP1, DPPA4, DPY19L1, DPYSL2, DRAM2, DRD2, DRD5, DSC1, DSC2, DTL, DUS3L, DUSP1, DUSP10, DUSP14, DUSP4, DUSP5, DUSP9, DUT, DYNC1H1, DYNLT1, E2F1, E2F3, EBI3, EBP, ECE1, ECHDC2, ECHDC3, ECI2, ECM1, EDA, EDIL3, EDNRB, EEA1, EEF1A2, EEF2, EFHD1, EFHD2, EFTUD2, EGLN3, EGR1, EGR2, EGR4, EIF1AX, EIF2AK2, EIF2B2, EIF2B3, EIF3A, EIF5B, EIF6, ELANE, ELAVL4, ELF2, ELF4, ELK3, ELMO1, ELOVL2, ELSPBP1, EMB, EMILIN1, EMILIN3, EML3, EMP1, EN1, ENDOD1, ENPP1, ENPP2, ENTPD6, EP300, EPB41L1, EPHA1, EPHA2, EPHB3, EPHB4, EPPIN, EPRS1, EPS15, EQTN, ERBB3, ERCC8, ERGIC3, ERO1A, ESR1, ESRRG, ETFDH, ETS1, ETS2, ETV5, EVI2A, EXOC2, EXOC3L4, EXOC4, EXT1, EXTL1, EXTL2, EZH1, EZH2, EZR, F2R, F5, FABP1, FADS3, FAH, FAM107A, FAM114A1, FAM120AOS, FAM13A, FAM234B, FAM3C, FAM86B1, FANCL, FARSB, FAS, FASLG, FASN, FBH1, FBLN1, FBN1, FBN2, FBXL2, FBXO21, FBXO46, FBXW2, FCER1A, FCGR3A, FEM1B, FES, FEZ2, FGD4, FGF1, FGF2, FGFBP1, FGFR1, FGFR2, FGL2, FGR, FHL1, FHL2, FHL3, FILIP1L, FIP1L1, FKBP1A, FKBP5, FKBPL, FLNA, FLOT1, FN1, FOS, FOSB, FOXA2, FOXC2, FOXO1, FOXO3, FPR2, FREM1, FRMD4B, FRMD6, FRY, FSTL1, FTH1, FTL, FUNDC2, FURIN, FXR1, FZD2, FZD8, G6PC3, GAB2, GABARAPL1, GABARAPL2, GABBR1, GABPB1, GABRA1, GABRA2, GAD2, GADD45A, GADD45B, GADD45G, GAGE12I, GAL, GALK1, GALK2, GALNT1, GALNT13, GALNT2, GALT, GAPDH, GAS7, GATA3, GATA4, GATM, GBE1, GCAT, GCFC2, GCGR, GCLC, GCLM, GCM1, GDF3, GDF5, GDPD5, GEMIN2, GEMIN5, GFER, GFPT2, GGA2, GGA3, GHRHR, GIMAP2, GINS1, GJB5, GLA, GLI4, GLIPR2, GLIS2, GLRA1, GLRX, GLS2, GNA13, GNAI2, GNAZ, GNB1, GNB2, GNB4, GNG2, GNG3, GNL2, GNRH2, GNS, GOLGA4, GOLGA8A, GOLGA8B, GPAT4, GPC5, GPM6A, GPM6B, GPR171, GPR37, GPR37L1, GPRC5A, GPRC5B, GPT2, GPX3, GPX4, GRB14, GRB2, GREB1, GRHL3, GSDMB, GSK3A, GSK3B, GSN, GSR, GSTM1, GSTM2, GSTM3, GTF2E2, GTF3C4, GUCD1, GUCY1A1, GUCY1B1, GXYLT1, GYS1, H1-1, H1-10, H1-2, H1-4, H1-6, H2AB3, H2AC17, H2AC19, H2AC6, H2AC8, H2AJ, H2BC21, H3-3B, H3C1, H3C10, H3C13, H4C12, H4C15, H4C16, HACD3, HADHA, HAMP, HAUS7, HBP1, HCAR3, HCK, HCLS1, HDAC9, HDGF, HEATR1, HELLS, HEPACAM, HERC1, HES5, HGF, HIGD1A, HJURP, HLA-DPB1, HLA-DQA1, HLA-DRB3, HLA-E, HMCN1, HMGA1, HMGA2, HMGB1, HMGCS1, HNRNPA3, HNRNPAB, HNRNPD, HOXB7, HOXC6, HOXC8, HPCA, HPX, HR, HRAS, HS3ST6, HSD17B1, HSFX1, HSP90AA1, HSPA13, HSPA4, HSPB8, HSPD1, HSPH1, HYAL1, ICA1, ICA1L, ICAM1, ICAM3, ICE2, ID1, ID2, ID3, ID4, IDH1, IDH2, IDI1, IER3, IFFO1, IFIH1, IFIT1, IFIT2, IFITM1, IFITM3, IFNA7, IFNAR2, IFNG, IFRD1, IFRD2, IGF2, IGFALS, IGFBP2, IGFBP3, IGFBP5, IGFBP7, IGHMBP2, IKBKE, IKZF5, IL10RB, IL11, IL11RA, IL12RB2, IL13RA1, IL15RA, IL16, IL17F, IL17RB, IL17RD, IL18R1, IL1R1, IL1RAP, IL2, IL32, IL3RA, IL4R, IL6, IL6ST, IL7, ILF3, IMMT, IMPA1, IMPDH1, INCENP, INHBA, INKA2, INPP4B, INPP5J, INSL4, IPO7, IPO8, IQGAP2, IRF4, IRF6, IRF7, IRF8, IRF9, IRS1, IRS2, IRS4, ISG15, ISYNA1, ITGA2, ITGA3, ITGA4, ITGA5, ITGA6, ITGAM, ITGB1BP1, ITGB2, ITGB4, ITGB5, ITGB7, ITGBL1, ITIH2, ITIH4, ITPK1, JADE3, JAG2, JAK1, JAKMIP3, JAM3, JDP2, JMJD6, JTB, JUN, JUNB, KALRN, KAT2B, KAT5, KAT6A, KBTBD2, KBTBD8, KCNC3, KCNH7, KCNJ15, KCNJ2, KCNJ3, KCNK1, KCNQ1, KCNQ2, KCNU1, KDM3A, KDM4B, KIF20A, KIF20B, KIF22, KIF23, KIF2A, KIFC1, KIR2DL5A, KIT, KITLG, KLF10, KLF13, KLF5, KLF6, KLHL12, KLHL21, KLRC1, KMT2E, KRAS, KRIT1, KRT34, KRT4, KRT7, KRT86, KYNU, L3MBTL1, LACTB, LAMA4, LAMB1, LAMB3, LAMC2, LAMP1, LAPTM5, LASP1, LCMT1, LCN2, LCOR, LDHA, LDLR, LETM1, LFNG, LGALS3, LGALS7, LGALS8, LGALS9, LGR5, LHB, LHCGR, LHFPL6, LHX5, LIG1, LILRB3, LIN28B, LIPC, LLGL2, LMNB2, LMO3, LONP1, LONP2, LOX, LPAR2, LPAR3, LPCAT1, LPCAT3, LPGAT1, LPIN1, LPL, LPXN, LRCH3, LRP8, LRRC27, LRRC3, LRRC47, LRRN1, LSM2, LSM5, LSP1, LTA4H, LTC4S, LTF, LUM, LY86, LYNX1, LYST, MACROH2A1, MAD2L1, MADD, MAG, MAGEA11, MAGT1, MALT1, MAN1C1, MANEAL, MAOA, MAOB, MAP1B, MAP1LC3B, MAP2, MAP2K1, MAP2K2, MAP2K6, MAP3K1, MAP3K11, MAP3K8, MAP7, MAPK1, MAPK10, MAPK12, MAPK3, MAPK6, MAPK7, MAPK8, MAPK8IP3, MAPRE2, MARCKS, MARK4, MATN2, MAX, MB, MCAM, MCCC2, MCM2, MCM5, MCM6, MCM7, MCM8, MCM9, MDM2, MED17, MED22, MEGF10, MEGF9, MELK, MEOX2, METAP1, METTL15, MFGE8, MGAT1, MGMT, MGP, MGRN1, MICALL2, MID2, MIEF1, MIF, MITF, MKLN1, MKRN1, MLLT3, MME, MMP1, MMP15, MMP2, MMP3, MMP7, MMRN1, MORF4L2, MPHOSPH6, MPP1, MPP2, MPP4, MRGPRF, MRPL19, MRPL3, MRPL4, MRPS34, MRS2, MS4A1, MS4A7, MSANTD3, MSH3, MSLN, MSN, MSR1, MT-ATP8, MT-CO1, MT1X, MTCL1, MTMR1, MTOR, MTR, MTUS1, MUC3B, MUC4, MVD, MX1, MXD1, MYADM, MYB, MYBL2, MYC, MYCN, MYEF2, MYH9, MYL4, MYL5, MYO1F, MYO7A, MYOC, NAA38, NAAA, NAIP, NAMPT, NAP1L1, NAPG, NBAS, NBN, NBR1, NCAM1, NCAPD2, NCBP1, NCKAP1, NCOA1, NCOA3, NCOR1, NDC80, NDE1, NDNF, NDRG1, NDUFA7, NDUFAB1, NDUFAF3, NDUFAF4, NDUFS1, NEDD4, NEK2, NEK3, NEK6, NEK7, NELFA, NET1, NETO2, NEUROG1, NFAM1, NFAT5, NFATC3, NFKB1, NFKB2, NFKBIA, NFKBIE, NGFR, NHP2, NID2, NIF3L1, NINL, NIPAL2, NKIRAS2, NLRP1, NLRP3, NME2, NMT2, NMUR2, NNMT, NOCT, NODAL, NOL4, NOL8, NOTCH1, NOTCH3, NPC2, NPM1, NPY1R, NQO1, NR2E1, NR2F1, NR2F2, NR2F6, NR3C1, NRAS, NREP, NRIP1, NRK, NRP1, NRXN1, NSA2, NT5C2, NTN4, NTSR1, NUCLEOLIN, NUP205, NUP210, NUP214, NUP58, NUP88, NUP98, NXPH2, NXT2, OASL, OAT, ODC1, OGT, OIP5, OLIG2, OPHN1, OR2AG1, OR2T11, OR51S1, ORC1, ORC5, OSBP, OTC, OTUD5, P2RY4, P4HA2, P4HB, PABPC4, PABPN1, PACSIN3, PADI2, PAG1, PAIP1, PALLD, PALMD, PAMR1, PANK3, PAPPA, PAPSS2, PARP1, PARP2, PARP4, PARVG, PAX6, PBK, PBX1, PCBD1, PCDH17, PCDH7, PCGF1, PCGF3, PCK2, PCLAF, PCM1, PCNA, PCSK4, PCYT1A, PDCD10, PDCD2, PDCL, PDE1A, PDE2A, PDE4A, PDE4C, PDHA1, PDIA3, PDIA4, PDIA6, PDK4, PDLIM1, PDLIM5, PDPK1, PDS5A, PDYN, PEG10, PENK, PFDN6, PFKL, PFN1, PGK1, PGM1, PGM3, PGS1, PHB2, PHKG1, PHLDA1, PHLDB2, PHLPP1, PHOX2B, PI4K2B, PIAS1, PID1, PIGF, PIGY, PIK3C2A, PIK3CA, PIK3R1, PIK3R3, PIK3R5, PIP, PIP5K1B, PITHD1, PIWIL1, PJVK, PKIG, PKM, PKP2, PLA2G10, PLA2G2D, PLAU, PLCB2, PLCB4, PLCD3, PLCD4, PLCG1, PLCG2, PLCXD1, PLEKHA2, PLEKHB2, PLEKHG2, PLIN2, PLOD1, PLP2, PLPP1, PLSCR1, PLXNB1, PNLIP, PNO1, PNPO, PNRC2, POFUT1, POLD1, POLD2, POLDIP2, POLR1D, POLR2A, POLR2C, POLR2E, POLR2K, POLR3G, POTEG, POU3F2, PPARD, PPCS, PPFIA1, PPIAL4A, PPIB, PPP1CB, PPP1R12B, PPP1R3B, PPP1R7, PPP2CB, PPP2R1A, PPP2R1B, PPP2R5C, PPP2R5D, PPP3CB, PRAMEF12, PRC1, PRDX1, PRDX3, PRDX5, PRELID2, PREPL, PRF1, PRIM1, PRKAA2, PRKACA, PRKACG, PRKAG2, PRKAG3, PRKAR2A, PRKAR2B, PRKCA, PRKCB, PRKCD, PRKCQ, PRKDC, PRKG2, PRNP, PROM1, PROS1, PRPF40A, PRPF6, PRR15L, PRR5, PRRC1, PRRC2A, PRRG2, PRSS16, PRSS2, PRSS23, PRTN3, PRUNE1, PSAP, PSEN2, PSMA1, PSMA4, PSMA6, PSMA7, PSMB10, PSMB2, PSMB3, PSMB6, PSMB9, PSMC1, PSMC3, PSMC3IP, PSMC4, PSMD1, PSMD10, PSMD11, PSMD12, PSMD13, PSMD2, PSMD4, PSMD5, PSMD6, PSMD7, PSMD8, PSMD9, PSME1, PSME2, PSME4, PSMF1, PSMG1, PTDSS1, PTEN, PTF1A, PTGER4, PTGES3, PTGS2, PTK2, PTP4A2, PTPN13, PTPN3, PTPRCAP, PTPRF, PTTG1, PTTG2, PUS3, PVR, PXYLP1, QKI, QPRT, QTGAL, QTRT1, RAB11A, RAB11FIP3, RAB1A, RAB25, RAB27A, RAB27B, RAB28, RAB32, RAB3B, RAB6A, RAB8B, RAB9A, RAC1, RAC2, RACGAP1, RAD51AP1, RAD54B, RADX, RAF1, RALY, RANBP2, RAP1B, RAPGEF2, RARA, RARG, RARRES1, RASA1, RASGRF2, RASGRP2, RASGRP4, RASIP1, RASL11B, RASSF6, RBBP7, RBM15B, RBM4, RBMX, RBP4, RBPJ, RBPMS, RBX1, RCE1, RCOR2, RDH5, RECQL, REEP5, REEP6, RELA, RELB, RELN, RETSAT, RFC3, RFC4, RFNG, RFX5, RGN, RGS16, RGS4, RHD, RHOA, RIC3, RICTOR, RIGI, RIMS1, RIOK3, RLIM, RNF128, RNF13, RNF138, RNF144A, RNF144B, RNF168, RNF186, RNF6, ROBO1, ROBO4, ROCK1, ROCK2, RPA1, RPE, RPL18, RPL21, RPL22L1, RPL27, RPL29, RPL36, RPL5, RPL7, RPL8, RPL9, RPLP0, RPS16, RPS21, RPS24, RPS26, RPS6, RPS6KA3, RPS6KA5, RPS6KB1, RPS7, RPUSD1, RRAGD, RRM1, RRM2, RRP7A, RSAD2, RUNX1, RUNX1T1, RUNX3, RUVBL2, RXRG, S100A10, S100A12, S100A2, S100A4, S100A7, S100B, S1PR5, SACK1A, SAGE1, SAP30, SAP30BP, SAR1A, SARAF, SARNP, SAT1, SATB1, SCAF11, SCAPER, SCARB1, SCARB2, SCARF1, SCG3, SCGB2A2, SCNN1G, SCP2, SCRIB, SDC1, SDC3, SDC4, SDF2, SDHB, SDK1, SEL1L3, SELENBP1, SELL, SELPLG, SEMA3B, SEMA3C, SEMA3G, SENP6, SERINC1, SERPINB11, SERPINB2, SERPINB5, SERPIND1, SERPINE1, SERPING1, SERPINI1, SESTD1, SETD3, SETDB1, SEZ6, SEZ6L2, SFN, SGCG, SGIP1, SGMS2, SH2D1A, SH2D2A, SH3BGRL2, SH3GL2, SHANK2, SHFL, SHLD2, SI, SIAH1, SIDT1, SIK2, SIL1, SIRPA, SKP1, SLBP, SLC12A5, SLC12A7, SLC17A5, SLC19A1, SLC1A5, SLC22A1, SLC22A7, SLC24A3, SLC25A1, SLC25A10, SLC25A4, SLC25A40, SLC25A5, SLC27A2, SLC29A1, SLC2A1, SLC2A3, SLC30A10, SLC30A8, SLC36A1, SLC37A4, SLC38A1, SLC39A10, SLC39A6, SLC44A2, SLC48A1, SLC4A2, SLC5A6, SLC66A2, SLC6A14, SLC6A4, SLC6A5, SLC7A10, SLC7A11, SLC7A2, SLC7A5, SLCO3A1, SLCO4A1, SLFN12, SLFN12L, SLIT2, SLIT3, SLN, SLPI, SLURP1, SMAD2, SMAD3, SMAD4, SMAD6, SMAD7, SMAP1, SMARCA2, SMARCA4, SMARCB1, SMARCD1, SMC1A, SMC2, SMG9, SMN1, SMOC1, SMS, SMYD2, SNAI2, SNCA, SNCB, SNRNP70, SNRPA, SNRPE, SNTA1, SNW1, SNX14, SNX3, SNX5, SOBP, SOCS2, SOCS5, SOD1, SOD2, SORBS1, SORBS2, SOX5, SOX9, SPAG5, SPATA33, SPCS1, SPOCK2, SPON2, SPP1, SPRED2, SPRR1A, SPRR2F, SQSTM1, SRC, SRD5A1, SRGAP2C, SRGAP3, SRGN, SRPX, SRRM1, SRSF7, SSB, SSNA1, ST6GALNAC1, ST8SIA1, ST8SIA5, STAB1, STAG2, STAT1, STAT2, STAT5A, STAT5B, STIM1, STK24, STK36, STOX2, STUB1, STX3, STXBP1, STXBP6, SULT1E1, SUMO1, SUPT5H, SUPT7L, SYCP2, SYDE2, SYK, SYNJ2, SYNM, SYT11, SYT13, TAB2, TACR3, TAF13, TAF9, TAL2, TARS1, TAX1BP3, TBC1D1, TBC1D10C, TBC1D5, TBC1D8, TBCC, TBCD, TBL3, TBX3, TCAF1, TCEA1, TCEAL1, TCEAL2, TCF4, TCF7, TCL1A, TCN2, TCP1, TDRD12, TDRP, TEAD4, TEK, TENT5A, TENT5C, TERF1, TERF2IP, TES, TEX264, TEX30, TFAM, TFAP2E, TFDP1, TFDP2, TFDP3, TFF3, TFRC, TGFB1, TGFB2, TGFBI, TGFBR2, TGIF2, TGIF2LY, THBS1, THEMIS2, THRA, THY1, TIGAR, TIMM10, TIMP2, TJP2, TK2, TLCD4, TLE5, TLR1, TLR3, TLR8, TM4SF4, TMED2, TMED7, TMEM109, TMEM121B, TMEM150B, TMEM167A, TMEM176A, TMEM176B, TMEM179B, TMEM184C, TMEM218, TMEM38B, TMEM40, TMEM44, TMEM63A, TMEM70, TMEM97, TMIE, TMOD1, TMPO, TMPRSS2, TMT1A, TNF, TNFAIP1, TNFAIP3, TNFAIP6, TNFRSF10D, TNNC2, TNNT1, TNS3, TNXB, TOB1, TOB2, TOMM20, TOP1, TOP2A, TP53, TPH2, TPM1, TPM2, TPM4, TPX2, TRADD, TRAF5, TRAF6, TRAM1, TRAP1, TRAPPC10, TRB, TRIM22, TRIM42, TRIO, TRIP10, TRIP6, TRMT1, TRPS1, TSC1, TSPAN2, TSPAN31, TSPAN4, TTC1, TTC31, TTC9, TTR, TUBA4A, TUBB, TUBB2B, TUBGCP4, TUT7, TWSG1, TXN, TXNDC15, TXNIP, TXNRD1, TYMS, UBA6, UBE2D2, UBE2D3, UBE2E3, UBE2H, UBE2J1, UBE2L3, UBE2S, UBE2Z, UBIAD1, UBL5, UBN2, UBR1, UBR2, UBR5, UBR7, UBTF, UCHL1, UCHL3, UCK1, UCP2, UGDH, UGGT2, UGT1A4, UGT8, ULBP2, ULK2, UMOD, UNC119, UNG, UPK1B, URB2, USP1, USP11, USP29, USP4, UTY, VAPA, VASP, VAV1, VAV2, VCAN, VCP, VCPIP1, VCX3A, VEZT, VHL, VIL1, VIM, VLDLR, VPREB3, VPS26B, VPS37A, VPS52, VSIG10, VSTM2B, VTN, VWCE, WASHC4, WBP1L, WDFY1, WDHD1, WDR38, WIPI1, WIPI2, WNT10B, WNT16, WNT4, WNT5B, WNT6, WSB1, XBP1, XDH, XPC, XPNPEP1, XPO1, XPO7, XPOT, XPR1, XRCC5, XYLT1, YAP1, YARS1, YBX1, YES1, YIPF5, YRDC, YWHAB, YWHAH, ZBP1, ZBTB8A, ZC3H7B, ZC3H8, ZEB2, ZFP36L2, ZFPL1, ZIC2, ZMIZ1, ZMIZ2, ZMPSTE24, ZMYM2, ZNF143, ZNF185, ZNF226, ZNF250, ZNF273, ZNF324B, ZNF37A, ZNF385D, ZNF451, ZNF473, ZNF548, ZNF623, ZNF721, ZNF789, ZNF808, ZPR1

Column: ADVS-8-2101458-s006.xlsx-S_Table_8_1_TCGA-Unnamed_55
Caption: Supporting Table 8.1  Click here for additional data file
Genes (1966): A2ML1, AAAS, AADAC, AASS, ABCA1, ABCA13, ABCB8, ABHD2, ABL1, ACAA2, ACAT1, ACLY, ACMSD, ACOT12, ACOT7, ACP2, ACSL1, ACSL5, ACTA1, ACTA2, ACTC1, ACTG2, ACTL6A, ACTN1, ACTR3, ADA, ADAM10, ADAM12, ADAM15, ADAM8, ADAMTS1, ADAMTS7, ADAT2, ADCK1, ADD3, ADGRB2, ADGRE2, ADGRG6, ADH6, ADIPOR2, ADM, ADORA2B, ADPRM, ADRB2, AGAP3, AGPS, AGR2, AHNAK, AIMP1, AK1, AK3, AKAP13, AKAP3, AKR1B1, AKR1C3, AKT2, ALAD, ALDH1A1, ALDH2, ALDH3A1, ALDH6A1, ALDH9A1, ALG10, ALG5, ALPI, AMMECR1, AMOTL2, ANGPTL4, ANK1, ANKH, ANKIB1, ANKRD7, ANKS1B, ANKZF1, ANLN, ANP32E, ANXA1, ANXA3, ANXA4, ANXA8L1, APAF1, APC, APCDD1, APCS, APLP1, APLP2, APOBEC3G, APOD, APOF, APPL2, AQP9, AREG, ARF1, ARHGAP1, ARHGAP24, ARHGAP26, ARHGAP29, ARHGAP44, ARHGAP45, ARHGAP9, ARHGEF2, ARHGEF3, ARHGEF6, ARHGEF7, ARID1A, ARID3B, ARID5B, ARL4C, ARL6IP6, ARMC9, ARNT2, ARPC1B, ARPC5L, ARPP21, ARRB2, ARRDC4, ART5, ARVCF, ASAH2, ASAP1, ASAP3, ASIC2, ATM, ATOH8, ATP11A, ATP2A3, ATP2B1, ATP5F1A, ATP5F1B, ATP5MC1, ATP6AP1, ATP6V0A1, ATP6V0E2, ATP6V1D, ATP6V1E1, ATP6V1G2, ATRN, ATRX, AURKA, AURKB, AUTS2, AXIN2, B3GALNT1, B4GALT5, B4GALT6, BAD, BAG6, BAIAP2, BAMBI, BAP1, BASP1, BAX, BAZ2B, BCAN, BCAR3, BCAT1, BCAT2, BCL2, BCL2L1, BCL3, BCL6, BDKRB1, BDNF, BGLAP, BGN, BHLHE40, BHLHE41, BID, BIN1, BIRC2, BLVRB, BMI1, BMP1, BMP2, BMP2K, BMP6, BMP8B, BMPER, BMPR2, BNC2, BNIP3L, BPTF, BRCA1, BRCA2, BRD2, BRD8, BSPRY, BTG1, BTG2, BTG3, BUB1, BUB1B, C17orf58, C1QB, C1orf146, C2CD3, C3orf52, C5AR1, CA7, CA8, CABLES1, CACNA1E, CACNA1G, CACNA1H, CAD, CADPS, CALB1, CALB2, CALCA, CALCOCO1, CALM1, CALML3, CAMK2D, CAMK2G, CAMP, CANX, CAPG, CAPN1, CAPN9, CARF, CARMIL3, CASK, CASP1, CASP2, CASP4, CAVIN2, CBL, CBLB, CBX3, CBX5, CCDC170, CCDC185, CCDC85B, CCDC97, CCKBR, CCL11, CCL16, CCL17, CCL19, CCL2, CCL27, CCN1, CCN2, CCNB1, CCNB2, CCNC, CCND1, CCNI, CCR3, CCT3, CCT5, CD200, CD24, CD247, CD33, CD36, CD38, CD44, CD46, CD53, CD58, CD59, CD70, CD74, CD99, CDC25B, CDC37L1, CDC42, CDC42EP2, CDC45, CDC73, CDCA5, CDCA8, CDH1, CDH11, CDH2, CDH20, CDH6, CDK1, CDK16, CDK7, CDK8, CDKAL1, CDKL3, CDKN1A, CDKN2A, CDKN2B, CDKN2C, CDKN3, CEACAM7, CEBPD, CEBPZ, CELF2, CENPA, CENPF, CENPL, CENPP, CENPU, CENPV, CEP135, CEP170B, CEP43, CERK, CERS4, CES4A, CETN2, CFH, CFHR1, CFTR, CGN, CHAC2, CHAF1A, CHD8, CHLSN, CHRM2, CHRNA4, CHST1, CHST11, CHST8, CHSY1, CIAO1, CIB1, CIZ1, CKS1B, CLDN10, CLDN19, CLDN3, CLDN7, CLDND2, CLEC18C, CLEC4D, CLGN, CLIC4, CLINT1, CLIP3, CLMP, CLOCK, CLSPN, CLU, CMBL, CMC2, CMPK2, CMTM3, CMTM6, CNN1, CNOT1, CNOT10, CNPY3, CNTROB, COBL, COL10A1, COL13A1, COL1A2, COL2A1, COL4A2, COL4A3, COL4A5, COL5A1, COL5A3, COL6A3, COL8A1, COL8A2, COL9A1, COLGALT2, COMMD3, COPA, COPS3, COX5B, CP, CPE, CPM, CPNE3, CPQ, CPSF2, CPSF4, CPT1A, CRAT, CREB1, CREB3L4, CREBBP, CRHBP, CRISPLD2, CRKL, CRLF1, CROT, CRYBB3, CRYZ, CSF1, CSF1R, CSF2, CSF2RA, CSF3R, CSNK2A1, CSNK2A2, CSNK2B, CSRP2, CSTA, CTAG2, CTBP1, CTC1, CTHRC1, CTPS1, CTSA, CTSB, CTSD, CTSO, CTSS, CTSZ, CUL1, CUL4B, CX3CR1, CXADR, CXCL1, CXCL10, CXCL11, CXCL12, CXCL2, CXCL8, CXCR5, CYB561D2, CYBB, CYC1, CYCS, CYFIP2, CYP11A1, CYP1A1, CYP1A2, CYP1B1, CYP27A1, CYP2E1, CYP39A1, CYP4V2, CYRIA, CYSTM1, CYTH2, DACT1, DAD1, DAG1, DAP, DBF4, DBX1, DCAF8, DCBLD2, DCTD, DCTN5, DCXR, DDIT3, DDR1, DDX1, DDX18, DECR2, DEDD, DEFB135, DEFB4A, DEGS2, DENND3, DEPDC1, DGAT1, DHCR7, DHPS, DHRS3, DHTKD1, DIDO1, DIMT1, DIPK1A, DKC1, DKK1, DKK3, DLL4, DLX1, DMD, DNAJA1, DNAJB1, DNAJB4, DNAJC1, DNAJC10, DNAJC12, DNAJC21, DNASE2B, DNER, DNM1, DNTT, DPAGT1, DPH2, DPP7, DPT, DRAM1, DRD3, DSC1, DSEL, DSN1, DST, DTL, DTNA, DUSP1, DUSP2, DUSP3, DUSP5, DUSP6, DYNC2LI1, DYNLT1, E2F1, E2F3, ECHDC3, ECI1, ECM2, ECSIT, ECT2, EED, EEF1A2, EFEMP1, EFNA1, EFNB2, EGF, EGFR, EGR1, EGR3, EHD1, EHF, EID1, EIF1AX, EIF2AK2, EIF3E, EIF3K, EIF4A2, EIF4A3, EIF4E3, EIF4H, EIF6, ELAPOR1, ELF1, ELF4, ELK4, ELOC, ELOVL4, ELOVL6, ELP4, EMILIN2, ENPEP, EPAS1, EPB41, EPCAM, EPHX1, EPHX2, EPOR, ERBB2, ERCC2, ERCC3, ERCC6, ERG, ESR2, ETFRF1, ETHE1, ETS2, EVA1C, EVI2A, EXO1, EXOC1, EXOSC5, EXT2, F10, F2, F2R, F2RL1, F2RL2, F5, F8, FABP4, FABP5, FAM131A, FAM217A, FAM228A, FAM50A, FAM81A, FANCA, FANCL, FARS2, FARSA, FAS, FASN, FBXL2, FBXO32, FBXO4, FCER1G, FCER2, FCGR1A, FCMR, FCN3, FEN1, FERMT3, FGF20, FGF23, FGFR2, FGFR4, FGL1, FHOD1, FHOD3, FICD, FKBP9, FLI1, FLNA, FLNB, FLOT1, FLT3, FLVCR2, FMO2, FMO5, FN1, FNBP4, FNDC3B, FNDC5, FOCAD, FOS, FOSB, FOXA1, FOXJ2, FOXM1, FOXO1, FOXP1, FPR3, FRMD3, FSIP1, FST, FTL, FURIN, FUS, FUT8, FXYD5, FYN, FZD1, FZD4, FZD6, G0S2, G3BP2, GAB1, GABBR2, GABRA3, GADD45A, GAL, GALNT11, GALNT7, GANAB, GAPDH, GAS1, GAS2, GBP1, GBP2, GBP4, GBP5, GC, GCH1, GCHFR, GCNT1, GDF15, GDF9, GEM, GFUS, GGA2, GGH, GGT5, GHRHR, GIMAP5, GIP, GJA4, GJB2, GJB3, GKAP1, GLB1, GLCCI1, GLO1, GLRX, GLRX3, GLUD1, GM2A, GMFG, GMPPA, GNA11, GNAI1, GNAQ, GNAS, GNB5, GNG12, GNG13, GNG2, GNG4, GNRH1, GOLGA4, GOLGA7, GOLPH3, GOLPH3L, GOLT1B, GPATCH8, GPCPD1, GPR18, GPR83, GPRASP1, GPSM3, GPX1, GPX4, GRAMD2B, GRAP2, GRB14, GRB2, GREB1, GRK1, GRK3, GRK5, GRN, GRP, GRPEL1, GSK3A, GSK3B, GSN, GSTM3, GSTM4, GSTM5, GTF2F1, GTF2I, GTF3C3, GTSE1, GTSF1, GUCY1A1, GUCY1A2, GUSB, GXYLT2, H1-2, H2AC7, H2AC8, H2AZ2, H2BC12, H2BC13, H2BC3, H3-3A, H3-3B, H3-4, H3C10, H3C4, H4C11, H4C2, HADH, HAL, HAND1, HBA1, HBB, HBEGF, HCAR3, HCFC1R1, HCK, HDAC3, HDAC4, HDGF, HEBP2, HERC4, HES5, HEXB, HGF, HGSNAT, HHEX, HIF1A, HIF1AN, HINT2, HIP1R, HIPK2, HK2, HLA-C, HLA-DOA, HLA-DPB1, HLA-DRB1, HLA-DRB4, HLA-DRB5, HLA-E, HMCES, HMG20B, HMGA1, HMGB1, HMGB2, HMGCS1, HMGCS2, HMMR, HMOX1, HNRNPA0, HNRNPF, HNRNPH2, HNRNPH3, HOMER1, HOPX, HOXA1, HOXA10, HOXA11, HOXB8, HOXC6, HOXC9, HOXD1, HOXD12, HOXD8, HS3ST3B1, HSD17B10, HSD17B6, HSDL2, HSF2BP, HSF5, HSP90AA1, HSPA13, HSPA4, HSPA5, HSPA8, HSPG2, HSPH1, IARS1, ICAM1, ID1, ID3, ID4, IDH1, IDH3A, IER2, IER3, IFI30, IFI44, IFI6, IFIT1, IFIT3, IFIT5, IFITM3, IFNA8, IFNGR1, IFT27, IFT38, IGDCC4, IGF1, IGF2, IGF2BP2, IGFBP1, IGFBP3, IGFBP5, IGFBP7, IKBKG, IKZF1, IL11, IL13RA1, IL1A, IL1B, IL1R1, IL1R2, IL2, IL23A, IL2RA, IL3, IL4R, IL6, IL7R, ILDR2, IMPA1, INPP5K, INS, INTS6, IPPK, IQGAP2, IQUB, IRAK2, IRF2, IRF5, IRF7, IRS1, IRX2, IRX3, IRX5, ISCA1, ISG20, ISLR, ISLR2, ITFG2, ITGA3, ITGA5, ITGA6, ITGA7, ITGAE, ITGAV, ITGB1BP1, ITGB3, ITGB3BP, ITGB4, ITGB5, ITGB6, ITGB7, ITIH2, ITM2C, ITPR1, JAG1, JAK3, JAM3, JARID2, JUN, JUND, KAT2B, KATNIP, KCNA3, KCNAB2, KCNB1, KCNC4, KCNH3, KCNJ3, KCNK5, KCNMB1, KCNMB4, KCNN4, KCNQ3, KCNQ4, KCNS1, KCTD12, KDR, KHK, KIAA0040, KIDINS220, KIF18B, KIF1C, KIF3C, KISS1, KITLG, KLF4, KLF5, KLF6, KLK4, KLK6, KLKB1, KLRB1, KLRD1, KLRK1, KMT2A, KPNA3, KPNB1, KRAS, KRIT1, KRT1, KRT10, KRT14, KRT8, KYAT1, L1CAM, LAMA5, LAMB3, LAMC2, LARP6, LCK, LCN10, LCN2, LDB2, LDHC, LEFTY1, LENG8, LGALS2, LGALS3, LGR5, LHX9, LIF, LIFR, LIG1, LIG4, LIMCH1, LIN37, LIPA, LMBR1, LMNA, LMNB1, LMO1, LMOD2, LOX, LOXL1, LPIN1, LPL, LPO, LPXN, LRIF1, LRIG1, LRP1, LRP8, LRPPRC, LRRC27, LRRC39, LRRC41, LRRC8D, LRRFIP1, LRRK1, LRRN3, LSG1, LSM10, LSM14A, LSP1, LSS, LTA4H, LTBP2, LUM, LY6E, LY75, LY86, LYPLA1, LYPLAL1, MAF, MAGEA6, MAGOHB, MAGT1, MAN1A2, MAP1LC3B, MAP2K2, MAP2K6, MAP2K7, MAP3K20, MAP4, MAP4K1, MAP4K2, MAP7D2, MAPK1, MAPK11, MAPK12, MAPK14, MAPK3, MAPK7, MAPK8, MAPK8IP1, MAPT, MARCKSL1, MARK1, MASP1, MASP2, MAT1A, MAU2, MAVS, MB, MB21D2, MBNL1, MC3R, MCAM, MCCC2, MCM10, MCM2, MCM3, MCM4, MCM5, MCM7, MDM2, MDM4, MEIS1, MELK, MERTK, MEST, METRN, MFN2, MFNG, MIB1, MICAL2, MIF, MIMS2, MIS12, MLPH, MMD, MMD2, MMP1, MMP10, MNAT1, MPHOSPH9, MPST, MPV17L2, MPZL2, MRC1, MRM2, MRPL13, MRPL34, MRPL46, MRPS28, MS4A2, MSC, MSRB1, MSRB3, MT-CO2, MT1A, MTARC1, MTFR1, MTMR4, MTOR, MTSS1, MTUS1, MUC1, MUC4, MXD1, MXD4, MXI1, MYBBP1A, MYBL1, MYBL2, MYBPH, MYC, MYDGF, MYH10, MYH14, MYH2, MYL11, MYL2, MYL6B, MYLK, MYO10, MYO1D, MYOD1, MYT1L, N4BP1, N4BP2L1, N4BP2L2, NAA15, NAB2, NAIP, NALCN, NAP1L3, NAPG, NAT1, NAV2, NBN, NCAM1, NCAM2, NCF4, NCK2, NCOA6, NDC80, NDEL1, NDN, NDRG1, NDUFA1, NDUFA8, NDUFAB1, NDUFB1, NDUFS3, NECAB3, NECTIN1, NECTIN3, NEDD4, NEDD8, NEK1, NEK2, NEK7, NELFE, NEMF, NENF, NF1, NFE2L2, NFIB, NFIC, NFIL3, NFKB1, NFKB2, NFKBIA, NFKBIB, NFYA, NFYC, NGEF, NGLY1, NID1, NID2, NINJ2, NIT1, NKD1, NKRF, NKX2-6, NKX3-1, NKX6-2, NLK, NLRC5, NME4, NNMT, NOD2, NOL10, NOL3, NOL4L, NOLC1, NOTUM, NOX4, NPEPL1, NPEPPS, NPM1, NPR3, NPTX1, NR2F1, NR3C1, NR4A1, NRAS, NRCAM, NRG1, NRP1, NRP2, NSD2, NSDHL, NT5E, NTN1, NTRK3, NUAK1, NUCB2, NUDT11, NUP107, NUP210, NUP37, NUP62, NXN, NXPH4, OAS1, OASL, OAT, OCLN, OLFM1, OLFM4, OR10J5, OR4C6, OR4N2, ORC6, ORM2, OSGEPL1, OSGIN1, OSMR, OSTM1, OTX1, OXCT2, P4HA2, PABPC4, PABPN1, PACC1, PACS1, PALLD, PAM, PAM16, PANK2, PAPPA, PAPSS2, PARM1, PATJ, PATL2, PAWR, PAX6, PAX8, PC, PCDH17, PCDHGB5, PCDHGB7, PCIF1, PCLAF, PCNA, PCNT, PCOLCE, PCSK5, PDCD6, PDCL, PDE1B, PDE3A, PDE3B, PDE4C, PDE4D, PDE6H, PDGFA, PDGFD, PDK1, PDK4, PDLIM5, PDPN, PDSS1, PDX1, PEG10, PER2, PEX3, PEX5, PEX7, PFAS, PFKM, PFKP, PGAP6, PGLS, PGM3, PGS1, PHACTR2, PHF11, PHKB, PHKG2, PHLPP1, PHYH, PHYHD1, PI3, PIAS1, PIAS4, PICALM, PIERCE1, PIGQ, PIK3CB, PIK3R1, PIK3R3, PIK3R5, PIP, PIP4K2C, PIP5K1A, PIP5K1C, PIPOX, PITPNC1, PKIA, PKLR, PKMYT1, PLA1A, PLA2G12A, PLA2G1B, PLA2G2F, PLA2G4A, PLA2G7, PLAAT4, PLAAT5, PLAT, PLAU, PLAUR, PLCB4, PLCG1, PLCG2, PLCH1, PLEC, PLEKHA4, PLEKHB2, PLEKHG3, PLEKHM2, PLOD2, PLP2, PLPP3, PLXNB3, PLXNC1, PMM1, PNP, PNPT1, POFUT2, POLD2, POLE2, POLR2D, POLR2F, POLR2J, POLR2K, POLR3D, POLR3F, POM121, PON1, POP1, POP5, POPDC3, POU1F1, POU4F1, PPARGC1A, PPDPF, PPFIA1, PPFIBP2, PPID, PPM1L, PPP1R12A, PPP1R15A, PPP1R15B, PPP1R16B, PPP1R1B, PPP2R1A, PPP2R1B, PPP2R5A, PPP2R5E, PPP3CB, PRB1, PRDM2, PRDX1, PRDX4, PRIM2, PRKAA2, PRKAB1, PRKAB2, PRKACA, PRKACB, PRKAR2B, PRKCA, PRKCI, PRKD3, PRMT5, PROCR, PRODH2, PRR3, PRRG2, PRSS23, PRSS50, PRSS54, PRTN3, PSEN1, PSMA2, PSMA5, PSMA6, PSMA7, PSMB1, PSMB4, PSMB6, PSMB7, PSMB9, PSMC2, PSMC4, PSMC5, PSMD10, PSMD11, PSMD12, PSMD13, PSMD2, PSMD3, PSMD5, PSMD7, PSMD8, PSMD9, PSME1, PSME2, PTCH1, PTEN, PTGER1, PTGER3, PTGER4, PTGES, PTGES3, PTGIS, PTH2, PTK2, PTK2B, PTK6, PTMA, PTPA, PTPN6, PTPN7, PTPN9, PTPRM, PTPRZ1, PTRHD1, PTTG1, PUM2, PVALB, PXK, PXN, PYGL, QPCT, QPRT, R3HDM1, RAB11A, RAB11FIP1, RAB14, RAB25, RAB29, RAB34, RAB3A, RAB6B, RABEP1, RABGAP1L, RABGGTB, RAC1, RACGAP1, RAD51, RAD54L, RADX, RALB, RALBP1, RAMP1, RAMP2, RAMP3, RAP1GAP, RAP1GDS1, RAP2C, RAPGEF1, RAPGEF3, RASA1, RASSF7, RB1, RBBP6, RBBP8, RBFOX2, RBL1, RBM26, RBM8A, RBP7, RBPMS, RBX1, RCC1, RCN1, RCOR3, RDH12, RECQL, RELA, RERE, REV1, RFC2, RFC4, RFC5, RFLNB, RGL1, RGS1, RGS12, RGS14, RGS5, RHOB, RHOC, RHOQ, RHOU, RIC8A, RICTOR, RIN2, RIPK4, RNASE1, RNASE4, RNF11, RNF126, RNF182, RNF213, RNF4, RNGTT, ROR1, RPA2, RPAP2, RPF2, RPIA, RPL17, RPL18, RPL18A, RPL21, RPL22, RPL26, RPL26L1, RPL3, RPL37, RPL7A, RPL9, RPN2, RPS10, RPS17, RPS25, RPS27A, RPS4X, RPS4Y1, RPS5, RPS6, RPS6KC1, RPS7, RRM1, RRM2, RSBN1, RSF1, RSL1D1, RTL5, RTN4, RUVBL2, RYBP, S100A11, S100A13, S100A16, S100A6, S100A9, S100B, S100P, S1PR3, S1PR5, SAMD4A, SAP18, SAP30, SAR1A, SAT1, SATB1, SATB2, SBSPON, SCAMP3, SCAND1, SCARF2, SCEL, SCGN, SCRIB, SCYL3, SDC4, SDF2L1, SDHAF3, SEC14L2, SEC14L4, SEC31A, SEC31B, SEC62, SECTM1, SELENBP1, SELENOP, SELPLG, SEMA3B, SEMA3C, SEMA4F, SEMA6B, SEMG1, SENP6, SERF2, SERINC1, SERPINA1, SERPINB2, SERPIND1, SERPINE1, SERPINE2, SESN1, SESTD1, SETD2, SF3A3, SFMBT2, SFN, SFRP1, SFRP2, SFRP4, SGCE, SGK1, SH2D3C, SHC2, SHC3, SHFL, SIDT2, SIN3B, SIT1, SIX3, SKA2, SLA, SLAMF1, SLAMF6, SLC10A3, SLC15A1, SLC15A3, SLC16A1, SLC17A7, SLC1A5, SLC22A5, SLC23A2, SLC24A3, SLC25A12, SLC25A17, SLC25A20, SLC25A23, SLC25A24, SLC25A31, SLC25A36, SLC25A37, SLC25A4, SLC25A6, SLC26A2, SLC26A3, SLC26A9, SLC2A14, SLC2A3, SLC32A1, SLC35C1, SLC35D2, SLC35F2, SLC37A4, SLC38A2, SLC38A7, SLC39A10, SLC39A6, SLC3A2, SLC44A2, SLC44A3, SLC4A1, SLC50A1, SLC7A5, SLC7A6, SLCO3A1, SLIRP, SLIT3, SLITRK2, SLK, SLPI, SMAP1, SMARCA2, SMARCC1, SMARCE1, SMC1A, SMCR8, SMG1, SMG6, SMIM13, SMPDL3A, SMS, SMTNL2, SNAI2, SNRNP70, SNRPA1, SNRPB, SNRPF, SNRPG, SNX2, SOAT1, SOCS5, SOCS6, SOCS7, SOD2, SORD, SOS1, SOWAHC, SOX10, SOX4, SOX8, SOX9, SP1, SP110, SP3, SPAG16, SPARC, SPCS1, SPDEF, SPEF1, SPG21, SPIB, SPOCK2, SPP1, SPR, SPRR2A, SPRR2G, SPRY1, SPTBN1, SPTBN4, SQLE, SRCAP, SRD5A1, SRGN, SRPRA, SRSF11, SRSF4, SRSF5, SSB, SSBP3, SSTR2, SSTR5, ST6GAL1, STARD10, STARD5, STAT1, STAT4, STAT5B, STC2, STIM1, STK17B, STK36, STK38L, STK39, STOM, STOX2, STRA6, STX11, STX3, SULF1, SUOX, SUPT16H, SUPV3L1, SURF2, SURF6, SUZ12, SYNE1, SYNGR1, SYNJ1, SYP, TACR3, TAF1, TAF15, TAF1D, TAF4B, TAL1, TAOK1, TARDBP, TBC1D1, TBC1D32, TBC1D7, TBC1D9, TBCB, TBCE, TBL1XR1, TBP, TBX2, TBX21, TBX5, TBXA2R, TCF20, TEKTIP1, TENT2, TENT4A, TENT5A, TENT5C, TERF1, TESC, TESPA1, TFAP2A, TFPI, TFR2, TGFA, TGFB1, TGFB2, TGM2, TH, THAP2, THBS1, THBS3, THBS4, THOC3, TIAM1, TIGAR, TIMELESS, TIMP2, TIMP3, TIPIN, TJP1, TK1, TK2, TLN1, TM7SF2, TMA7, TMBIM4, TMEM107, TMEM108, TMEM123, TMEM176B, TMEM205, TMEM38B, TMEM50B, TMEM52B, TMEM54, TMPO, TMT1A, TNFAIP2, TNFAIP3, TNFRSF10D, TNFRSF17, TNFRSF1B, TNFRSF21, TNFRSF4, TNFRSF8, TNFSF10, TNNC1, TNNI3, TOB1, TOP1, TOP2A, TOP2B, TOPBP1, TOR1AIP1, TOR1AIP2, TOX, TOX3, TP53, TP53BP1, TP53I3, TP53INP1, TP53RK, TPD52, TPI1, TPM1, TPM2, TPO, TPP2, TPRA1, TPX2, TRAF2, TRAF5, TRAK1, TRAPPC9, TRHR, TRIB2, TRIM2, TRIM7, TRIO, TRIP12, TRMT9B, TRUB1, TSC22D2, TSC22D3, TSPAN13, TSPAN15, TTC3, TTF2, TTK, TTLL4, TUBA4A, TUBB2A, TUBB4B, TUBGCP5, TUFT1, TULP3, TYMS, TYRO3, UBA2, UBA6, UBE2D2, UBE2G2, UBE2T, UBE2V2, UBE3B, UBR4, UCHL3, UGT1A1, UGT1A3, UGT1A9, UGT2B10, UGT2B15, ULK1, UNG, UPF1, UPF2, UPP1, UPRT, USP1, USP18, USP46, USP47, USP7, UTP23, UVRAG, VAMP3, VAV2, VAV3, VCAM1, VCAN, VDAC1, VEGFA, VEGFC, VNN1, VPS37D, VPS4A, VWF, WASF1, WDR89, WFDC2, WNT11, WNT5B, WWC1, WWP1, XAF1, XCR1, XIAP, XK, XPO1, XRCC1, YIPF1, YPEL5, YWHAB, YWHAE, YWHAQ, YWHAZ, ZAP70, ZBED4, ZBTB10, ZBTB16, ZBTB17, ZBTB35, ZBTB38, ZBTB43, ZC3H14, ZC3HC1, ZCCHC10, ZCCHC3, ZDHHC11, ZEB2, ZFAND6, ZFP1, ZFYVE27, ZKSCAN1, ZMYM2, ZMYND11, ZNF124, ZNF160, ZNF222, ZNF24, ZNF267, ZNF415, ZNF467, ZNF560, ZNF608, ZNF623, ZNHIT3, ZPBP
